Source: Rummagene, which extracts columns of genes from supplementary tables. Genes are given as human symbols even where the study used another organism, and not in the table's order.

Genes (132): ACOT9, ACSF3, ACSL4, ADGRA3, AEBP2, AGAP1, AGFG1, AGFG2, ALDH5A1, AOX1, APLF, ARSB, ATF6, BIRC6, BMPR2, BTBD7, C1GALT1, CATSPERE, CD2AP, CD46, CENPI, CEP70, COQ5, CREB1, CREBBP, CRPPA, CYP26B1, DENND4A, DIS3, DNAH14, DOCK5, DPYD, EML4, EML6, ETV6, EVC2, EVI5, FAM169A, FBXL4, FBXO7, FBXW8, FGL1, FNDC3B, GATM, GDI2, GON4L, GPBP1L1, GXYLT1, HEATR5B, HECTD1, HERC4, HINFP, HMBOX1, HTT, IPO5, ITPR2, KCMF1, KCNT2, KDM4C, KIF26B, KNG1, LDHA, LIPC, LMBR1, LUZP2, MACO1, MAP3K8, MED13, NDFIP2, NDST1, NECTIN3, NR3C1, NRF1, P4HA1, PARD3, PCCA, PCM1, PCSK6, PIGN, PMS1, PPARG, PPIG, PPP2CA, PPP3CB, PRELID2, PSMD14, RAPH1, RFC4, RNF217, RNF4, RO60, RSPRY1, RYK, SCN8A, SDE2, SEC24B, SNX7, SOBP, SOX6, ST3GAL6, SWAP70, TARBP1, TESC, TMEM181, TMEM245, TMTC4, TNPO1, TNPO3, TOX2, TPRG1, TRABD2A, TRIM24, TTC13, TTC28, TTC3, TUT4, UPF2, USO1, USP54, UTRN, VPS13A, VPS13B, VPS54, WDR37, WWP1, XKR9, XPO5, ZFX, ZNF143, ZNF44, ZNF451, ZNF514
Column: 12885_2022_9909_MOESM10_ESM.xlsx-Down-circRNAs_and_source_genes-Source_gene_name
Caption: pathways of corresponding host genes. Detailed results of these analyses are shown in Table S**7**  Additional file 10: Table S7

Genes (168): ACACB, ADAMTS17, ADAMTSL5, ADGRL3, AFG3L2, ANKLE2, ANKRD17, ANKS1B, AOPEP, ARHGEF19, ASPH, AXIN1, BNC2, BRCA1, BRWD3, BTAF1, C1S, CADPS2, CARMIL1, CATSPERB, CATSPERT, CBLB, CCDC134, CCDC91, CCSER1, CEMIP2, CENPK, CEP85L, CFLAR, CHD9, CHEK2, CLASP2, CLEC10A, CNTLN, COP1, CREB1, CRYL1, CTCF, CTPS1, DENND3, DEPTOR, DMXL1, DNAJC3, DNASE2, DTNA, EDIL3, EEF2K, EIF4E3, EPB41L4A, ERBB2, ESRP1, FAR2, FBXW7, FSD1L, GALNT7, GBF1, GPHN, GREB1L, GRHL2, H6PD, HERC6, HMGCS2, KLHL20, KNTC1, KPNB1, LAMP1, LARP1B, LATS1, LBP, LGALS4, LNPEP, LONP2, LPP, LRBA, LRCH3, LTBP1, MAGI1, MAP3K13, MAPK1, MCF2L2, MCFD2, MCTP2, MCUB, MIDEAS, MRTFB, MVP, MYO10, NAALADL2, NALCN, NBAS, NEB, NNT, NUP153, OXR1, PATJ, PCED1B, PCNT, PCNX1, PCNX2, PDGFD, PDS5A, PDSS1, PHF8, PIP4P2, PLA2G4A, POGZ, POU2F2, PPL, PPP1R12A, PRPF3, PTGES3, PTPN13, QTGAL, RAD52, RALGPS1, RARS1, RBBP8, RECQL4, RHOF, RIMS1, RIMS2, RNF13, SAMD12, SAMD3, SELENOT, SETD5, SFMBT2, SLC38A1, SLC41A2, SMAD2, SNX20, SPATA6, STK35, STX5, STXBP4, TANC2, TBC1D31, TBK1, TC2N, TDRD10, TFRC, THEMIS, TOX, TP53BP2, TRAK1, TSNARE1, TTLL7, UNC79, UQCRC2, USO1, VAPA, VPS35L, WDR7, WIPI1, XPA, XYLT1, YARS1, YWHAQ, ZBTB10, ZC3H13, ZC3H7A, ZNF208, ZNF407, ZNF432, ZNF532, ZNF790, ZRANB2, ZSWIM4
Column: 12885_2022_9909_MOESM9_ESM.xlsx-up-circRNAs_and_source_genes-Source_gene_name
Caption: presented in Tables S5 and S6. As shown in Fig. 2B and Additional file **9**  Additional file 9: Figure 2B. Original pictures of Figure 2B

Genes (19): ANKRD17, BTBD7, C1GALT1, CHEK2, FBXO7, FSD1L, GPBP1L1, LMBR1, MCTP2, MED13, NBAS, NR3C1, PPP3CB, RAPH1, RNF217, RSPRY1, RYK, VPS13B, ZFX
Column: 12885_2022_Article_9909.nxml--Source_gene
Caption: possessed both IRES and ORF and were thus considered to have coding possibilities (Table **3**)  Characteristics of dysregulated circRNAs with coding abilityANKRD17FSD1LMCTP2NBASCHEK2VPS13BLMBR1C1GALT1PPP3CBNR3C1FBXO7RYKBTBD7RSPRY1MED13GPBP1L1RNF217RAPH1ZFX

Paper: PMC9356431
